Paper: PMC9528698 (part 51 of 51)
Source: Rummagene, which extracts columns of genes from supplementary tables. Genes are given as human symbols even where the study used another organism, and not in the table's order.

Column: NIHMS1835045-supplement-Supp_table_44_25.xlsx-PKP2_control-Gene
Genes (270): A2M, ACACB, ACSL3, ACYP2, ADGRG6, AFF3, AHDC1, AKAP13, AKR1B1, ALCAM, ALDH1A1, ALOX15B, ALPK3, ANKS1A, AP2A2, APH1B, ARHGAP12, ARHGEF10L, ARID1B, ARRDC2, ASCC1, AUH, AXL, AZIN1, B4GALT1, C12orf60, CALCOCO2, CALCRL, CAMTA1, CCDC146, CCDC40, CCL3, CCL4, CCL8, CCND3, CD163, CD83, CEBPD, CELF2, CENPE, CEP350, CERS6, CHKA, CHPT1, CLEC4E, CLIP4, CNRIP1, CNTRL, CPEB3, CPM, CREBRF, CRTC1, CSGALNACT1, CTDSPL, CTTNBP2, DAAM1, DAPK1, DCAF6, DDIT4, DEPTOR, DERA, DIP2B, DNAAF11, DNAAF4, DOCK5, DTX2, DUSP1, EGR1, EGR3, EIF4E3, ELL2, ELMO1, ESYT2, EVA1C, EZH1, FAM111A, FAM117B, FAM174B, FAM185A, FAR2, FBXL20, FGD2, FGL2, FHIT, FKBP5, FMN1, FOS, FOSB, FOXN3, FRAT1, FTCDNL1, FTO, GAB1, GALNT2, GARNL3, GAS6, GCLC, GCNT1, GLCCI1, GLIS3, GNB5, GRB10, GREB1, HCLS1, HECTD4, HERPUD1, HP1BP3, HSD17B7, IER5, IGF1, IGF1R, IMMP2L, INSR, JAK1, KAT2B, KLF12, KLF2, KLF4, KLF7, KLF9, KLHL21, KLHL24, LDLRAD4, LHFPL6, LIMD1, LMO1, LONRF1, LPAR1, LRRC17, LRRK1, LYVE1, MACROH2A1, MAN1A1, MAP3K3, MAPRE2, MARCHF8, MEGF9, MITF, MPPED2, MPZL1, MRC1, MRPL3, MS4A4A, MS4A4E, MS4A6A, MXD4, MYO1E, NCOA3, NFIA, NHSL1, NLRP3, NOTCH2, NSL1, NUDT16, OGFRL1, OSBPL1A, PALD1, PAPOLG, PDE3B, PDE4D, PDGFB, PDGFC, PDK4, PECAM1, PER1, PHLDA1, PIAS2, PICALM, PIK3IP1, PLEKHA1, PLPP3, PLXND1, PMS1, PPFIBP2, PRDM5, PREX1, PRKAR2B, PRKCE, PRKCH, PSME4, PSTPIP2, PTEN, RAB31, RASSF1, RCAN1, RCSD1, RFX4, RGS1, RHOB, RHOBTB3, RIN3, ROCK1, RPS6KA2, RYBP, SEC14L1, SERPINF2, SETD3, SGK1, SGMS1, SH3BP5, SH3TC1, SHMT1, SIAH2, SIRT5, SLC18B1, SLC19A2, SLC1A3, SLC40A1, SLC43A1, SMAP2, SMARCA2, SMYD4, SNCAIP, SORT1, SPATS2L, SPEF2, SPTLC2, SRGAP1, SRGAP2, SRGAP2B, SRGAP2C, SUPT3H, SUSD6, SYCP3, TATDN3, TBC1D1, TBC1D16, TBXAS1, TCF12, TCF7L1, TFCP2L1, TFIP11, TGFBR3, THADA, THRB, TIMP3, TMEM8B, TNFRSF21, TRAF5, TRIM16, TRIM22, TSC22D3, TUT7, TXN, TXNIP, TXNRD3, UACA, USP24, USP3, VSIR, WASF2, WASHC2A, WDR36, WDR81, WDTC1, WNT5B, XAF1, YPEL2, ZBTB16, ZBTB20, ZC3H12D, ZDHHC14, ZFAND5, ZFHX3, ZFP36L2, ZMIZ1, ZNF117, ZNF189, ZNF367, ZNF846

Column: NIHMS1835045-supplement-Supp_table_44_25.xlsx-PVneg_control-Gene
Genes (91): ALCAM, ANKRD22, ANXA1, AP2A2, ARHGAP17, ARID5B, ATF3, AZIN2, BTG2, CCDC141, CCL26, CCL3, CCL3L1, CCL4, CCL4L2, CCL8, CD163L1, CD74, CD83, CPE, CPM, CSGALNACT1, DIP2B, DNAAF11, DUSP18, EBF2, EGR1, ELMO1, FCHSD2, FKBP5, FOS, FOSB, FOXN3, GBP1, GBP2, GCH1, GLCCI1, HELZ2, HLA-DPB1, HLA-DRA, HLA-DRB1, HNRNPU, HP1BP3, IER2, IFI44, IFIH1, IFIT2, IFIT3, IQSEC3, JAK1, JUN, KLF6, LMLN, MAN1A1, MITF, MS4A4E, MX1, MYOF, NLRP3, NOX4, NR4A3, PDE3B, PDE4D, PDGFC, PDK4, PECAM1, PLXND1, RPH3AL, RSAD2, SGMS1, SLC18B1, SLC40A1, SMAP2, SMOC2, SOAT1, SPEF2, SPP1, SRGAP2, SRGAP2B, TEX14, TRAM2, TRIM69, TSC22D3, TXNIP, USP24, WBP1L, WDTC1, XAF1, ZBTB16, ZFAND5, ZFYVE1

Column: NIHMS1835045-supplement-Supp_table_44_25.xlsx-RBM20_control-Gene
Genes (54): ACACB, ACOT11, ADAMTS10, ALOX15B, ANXA1, CCL3, CCL4, CCND3, CHPT1, CLDN5, CLEC4E, COL8A1, CPM, CSGALNACT1, DEPTOR, ELMO1, FKBP5, FOS, FOSB, FOXN3, GRB10, HBB, INSR, JAZF1, KLF2, KLF4, KLF7, MAN1A1, MITF, MS4A4A, MS4A4E, NHSL1, PAPOLG, PDE3B, PDE7B, PDGFC, PDK4, PLCB1, PON2, PRKCE, PSMA1, RCSD1, RHOB, RPS6KA2, SMAP2, SNTB1, SRGAP2, SRGAP2B, TBXAS1, TSC22D3, TXNIP, ZBTB16, ZFAND5, ZNF846

Column: NIHMS1835045-supplement-Supp_table_44_25.xlsx-TTN_control-Gene
Genes (82): ADAMTS10, ADGRG6, AKAP13, ALCAM, ALOX15B, ANTXR1, AXL, CALCRL, CCDC146, CCL3, CCND3, CD163, CD83, CELF2, CHKA, CHPT1, CLDN5, CLEC4E, CPM, CSGALNACT1, DEPTOR, DSCAML1, EEF1A2, EGR1, ELMO1, FKBP5, FMN1, FOSB, FOXN3, GAB1, GLCCI1, GLIS3, GRB10, HCLS1, HECTD4, IMMP2L, INSR, JAK1, JAZF1, KLF7, LDLRAD4, LHFPL6, LIMD1, MAN1A1, MB, MITF, MRC1, MS4A4E, NCOA3, NHSL1, NLRP1, NPPA, NPPB, PALD1, PDE3B, PDE4D, PDGFC, PDK4, PRKCE, PSTPIP2, RBMS2, RCSD1, SGMS1, SHMT1, SIRT5, SMAP2, SORT1, SRGAP1, SRGAP2, SRGAP2B, TBC1D16, TBXAS1, TGFBR3, THNSL2, TMC7, TMEM255B, TPM1, TXNIP, VSIG10L, ZBTB16, ZDHHC14, ZNF846

Column: NIHMS1835045-supplement-Supp_table_45_19.xlsx-LMNA_control-Gene
Genes (32): CCND3, CD163, CHKA, CPM, CSGALNACT1, DEPTOR, ELL2, ELMO1, FKBP5, FMN1, GLIS3, HCLS1, INSR, IRAK3, MAN1A1, MERTK, MPPED2, MRC1, NBEA, NHSL1, OGFRL1, PDGFC, PDK4, SLC1A3, SORT1, SRGAP1, SRGAP2, SRGAP2B, ST6GALNAC3, TBC1D16, TBXAS1, ZBTB16

Column: NIHMS1835045-supplement-Supp_table_45_19.xlsx-PKP2_control-Gene
Genes (41): ARRDC2, ARRDC3, ATP1B3, CCND3, CD163, CELF2, CHKA, CPM, CSGALNACT1, DEPTOR, DUSP1, ELL2, ELMO1, FAM117B, FGL2, FKBP5, FMN1, FOXN3, GLIS3, HERPUD1, INSR, IRAK3, LHFPL6, MAN1A1, MPPED2, MRC1, NHSL1, OGFRL1, PDK4, PLXNA2, PRMT9, RCAN1, SGK1, SH3BP5, SLC1A3, SRGAP2, SRGAP2B, ST6GALNAC3, TBXAS1, TSC22D3, ZBTB16

Column: NIHMS1835045-supplement-Supp_table_45_19.xlsx-PVneg_control-Gene
Genes (5): CSGALNACT1, DEPTOR, FKBP5, PDK4, ZBTB16

Column: NIHMS1835045-supplement-Supp_table_45_19.xlsx-RBM20_control-Gene
Genes (10): CPM, CSGALNACT1, DEPTOR, FKBP5, MPPED2, OGFRL1, PDE7B, PDK4, SLC1A3, ZBTB16

Column: NIHMS1835045-supplement-Supp_table_45_19.xlsx-TTN_control-Gene
Genes (28): CCND3, CD163, CPM, CSGALNACT1, DEPTOR, ELMO1, FAR2, FKBP5, FMN1, GLIS3, GPR34, INSR, IRAK3, MAN1A1, MERTK, MPPED2, MRC1, NHSL1, OGFRL1, PDE7B, PDGFC, PDK4, PIAS2, SLC1A3, ST6GALNAC3, TBXAS1, TSC22D3, ZBTB16

Column: NIHMS1835045-supplement-Supp_table_45_10.xlsx-LMNA_control-Gene
Genes (37): AKR1B1, ALOX15B, ARRDC2, CD163, CLEC4E, CSGALNACT1, DTNA, ELMO1, EYA2, FGD2, FKBP5, FMN1, GCNT1, GNAQ, KIF13B, KLF7, MAN1A1, MERTK, MPPED2, NBEA, NHERF2, NHSL1, NPPB, NUDT16, PALD1, PDGFB, PDGFC, RCAN1, SMAP2, SRGAP1, SRGAP2, SRGAP2B, SRGAP2C, SYNE3, TANC2, TLR2, ZBTB16

Column: NIHMS1835045-supplement-Supp_table_45_10.xlsx-TTN_control-Gene
Genes (44): ABLIM2, ALOX15B, ARRDC2, ASB8, CALCR, CD163, CHPT1, CSGALNACT1, CTLA4, DTNA, ELMO1, EVA1C, FAM117B, FGD2, FKBP5, FMN1, GAB1, GNAQ, IGF1R, INSR, KLF7, MAN1A1, MERTK, MS4A4E, MS4A6A, MTSS1, NHSL1, NPPB, NUDT16, OGFRL1, PALD1, PDGFC, PRKCE, RCAN1, SIRT1, SMAP2, SRGAP1, SYNE3, TLR2, TMEM248, WASHC2A, ZBTB16, ZDHHC14, ZNF157

Column: NIHMS1835045-supplement-Supp_table_59_3.xlsx-control_LMNA-Gene
Genes (10): ADAMTSL1, AK5, CPNE5, EBF1, JAG1, PLXDC2, RELN, THBS2, TNC, TNFAIP6

Column: NIHMS1835045-supplement-Supp_table_59_3.xlsx-control_PKP2-Gene
Genes (8): ADAMTSL1, COL5A3, CTNNA3, IER3, JAG1, MEOX1, TNC, ZNF804B

Column: NIHMS1835045-supplement-Supp_table_59_3.xlsx-control_TTN-Gene
Genes (12): ADAMTSL1, ITIH5, JAG1, KCNB2, LRRC7, MEOX1, PRRX1, RELN, SORCS1, THBS2, TNC, ZNF804B
